Paper: PMC7184607
Gene lists read by software from the paper's tables and supplementary files (Rummagene). Names were converted to human gene symbols, whatever the organism studied; row order is not kept.

Column: 41598_2020_63904_MOESM1_ESM.docx-0-Gene_symbol
Caption: by their difference in median expression between treatment and control and selected the top **1**  Table S1
Genes (105): SLC44A3 SLC5A3 RNF128 POF1B HEPACAM2 MPZL3 MAL2 RETREG1 KCNK1 PROM1 ADGRE1 CXADR CLDN3 P4HA1 SECTM1 BCL2L15 ANXA8L1 LCN2 FAM110C TMEM50B FRK CD59 RPS16 CLDN8 PDZK1IP1 SCNN1B SLC34A2 TMEM47 ESRP1 SPINT1 ABCG2 ARG2 AREG TPH1 SLC12A2 CD14 SERPINB5 PLEKHB1 ENPP3 TGFB3 AQP5 IRX3 WFDC2 FOXA1 EPCAM QSOX1 SH3YL1 FOLR1 ASPN KRT19 DUOXA1 PRSS8 ANGPTL4 ALDOC TMC4 MUC15 SOWAHB AADAT ANKRD22 F13A1 PLPP2 ABHD14B PLA2G2A AP1M2 LBP RNF180 MBOAT1 CA8 ACAA2 PLIN2 CTH XBP1 FXYD3 CD24 TACSTD2 TMEM184A ORM1 TNFRSF21 ASPNAT SPINT2 ST6GALNAC2 PTGDS HMGCS2 RAB25 IGSF5 CMTM8 PLEKHA6 FGG CPVL SDR16C5 KRT18 CRABP2 GALNT3 CBLC PLET1 ICA1 TSPAN1 AR TFAP2B SLC44A4 CDC50B PRLR TOM1L1 MUC1 TLR2

Column: 41598_2020_Article_63904.nxml--Postmenopausal_n_189
Caption: 85 out of the 107 genes were consistently expressed in over 75% of the 29**4**  Transcription factor enrichment analysis of genes in factor #2 using ChIP-X Enrichment Analysis (ChEA) database via EnrichRSOX2ARFOXA1GATA1TBX20
Genes (9): CA8 P4HA1 MPZL3 AREG SLC5A3 ASPNAT TMEM50B PLEKHA6 TMC4

Column: 41598_2020_Article_63904.nxml--Postmenopausal_with_high_AR_expression_n_167
Genes (15): SPINT1 FXYD3 SLC5A3 KRT18 TSPAN1 TACSTD2 MPZL3 AREG TMEM50B P4HA1 ASPNAT PLEKHA6 SLC44A4 CA8 TMC4

Column: 41598_2020_Article_63904.nxml--Transcription_Factor
Genes (5): GATA1 FOXA1 TBX20 AR SOX2
